Source: Rummagene, which extracts columns of genes from supplementary tables. Genes are given as human symbols even where the study used another organism, and not in the table's order.

Genes (605): ADNP, AEBP2, AFF1, AFF4, AR, ARID3A, ARNT, ARNT2, ARRB1, ASCL1, ASCL2, ASH2L, ATF1, ATF2, ATF3, ATF7IP, ATOH1, BACH1, BACH2, BAHD1, BARX1, BARX2, BATF, BCAT1, BCL11A, BCL11B, BCL3, BCL6, BCLAF1, BCOR, BDP1, BHLHE40, BMAL1, BRCA1, BRD1, BRD2, BRD3, BRD4, CASP8AP2, CAVIN1, CBFB, CBX2, CBX3, CBX5, CBX6, CBX8, CCNT2, CDK12, CDK2, CDK6, CDK7, CDK8, CDK9, CDX2, CEBPB, CEBPD, CEBPG, CEBPZ, CHAMP1, CHD1, CHD2, CHD5, CHD7, CHD8, CHRM2, CIITA, CLOCK, COPS2, CREB1, CREB3, CREBBP, CREM, CSDE1, CTBP1, CTBP2, CTCF, CTCFL, CTNNB1, CUX1, DAXX, DCP1A, DDX20, DDX21, DDX5, DEK, DIDO1, DLX1, DMC1, DNMT1, DNMT3B, DPF2, DPPA2, DROSHA, DYRK1A, E2F1, E2F2, E2F3, E2F4, E2F5, E2F7, E2F8, EBF1, EED, EGR1, EGR2, EGR3, EHF, EHMT2, ELF1, ELF2, ELF5, ELK1, ELK3, ELK4, ELL2, EMSY, EMX1, EOMES, EP300, EPAS1, EPO, ERCC2, ERCC3, ERCC6, ESR1, ESRRA, ETS1, ETS2, ETV1, ETV4, ETV5, ETV7, EZH1, EZH2, FLI1, FOS, FOSL1, FOSL2, FOXA1, FOXA2, FOXD2, FOXG1, FOXH1, FOXK1, FOXK2, FOXM1, FOXO1, FOXO3, FOXP1, FOXP2, FOXP3, GABPA, GATA1, GATA2, GATA3, GATA4, GATA6, GATAD1, GATAD2B, GFI1B, GLI2, GLIS1, GLIS2, GLYR1, GMEB1, GMEB2, GREB1, GRHL1, GRHL2, GRHL3, GTF2B, GTF2E2, GTF2F1, GTF2I, GTF3C2, H2AX, H2AZ1, HCFC1, HDAC1, HDAC2, HDAC3, HDAC6, HDAC8, HDGF, HES1, HES2, HEY1, HHEX, HIC1, HINFP, HIRA, HLF, HLTF, HMBOX1, HMGN3, HNF1A, HNF4A, HNF4G, HNRNPLL, HOXA1, HOXA2, HOXB13, HSF1, ID3, IKZF1, ILK, ING2, ING5, INSM2, INTS3, IRF1, IRF2, IRF3, IRF4, IRF5, JARID2, JMJD1C, JMJD6, JUN, JUNB, JUND, KAT2B, KAT5, KAT8, KDM1A, KDM2B, KDM3A, KDM4A, KDM4B, KDM4C, KDM5A, KDM5B, KDM5C, KDM6B, KLF1, KLF11, KLF12, KLF13, KLF15, KLF16, KLF17, KLF3, KLF4, KLF5, KLF8, KLF9, KMT2A, KMT2B, L3MBTL2, LARP7, LDB1, LEF1, LEO1, LHX2, LIN9, LMNA, LMNB1, LMO2, LMTK3, LYL1, MAF, MAFB, MAFF, MAFG, MAFK, MAX, MAZ, MBD1, MBD2, MBD3, MBD4, MCM3, MCM7, MECOM, MECP2, MED1, MED12, MEF2A, MEF2C, MEF2D, MEIS1, MIER1, MITF, MLLT1, MNT, MRE11, MTA2, MTA3, MXD3, MXI1, MYB, MYBL2, MYC, MYH11, MYNN, MYOD1, NBN, NCAPG, NCAPG2, NCOA1, NCOR1, NCOR2, NELFA, NELFE, NFAT5, NFATC1, NFE2, NFE2L1, NFE2L2, NFIC, NFRKB, NFYA, NFYB, NFYC, NIPBL, NKRF, NKX3-1, NONO, NOTCH1, NPAT, NR2C2, NR2F1, NR2F2, NR2F6, NR3C1, NR4A1, NR5A2, NRF1, OSR2, OTX2, PAF1, PATZ1, PAX5, PAX6, PBX1, PBX2, PBX3, PCGF1, PCGF2, PDX1, PGR, PHF6, PHF8, PKNOX1, PML, POLR2B, POLR3A, POLR3D, POU2F2, PPARD, PPARG, PPARGC1A, PRAME, PRDM1, PRDM10, PRDM11, PRDM12, PRDM14, PRDM6, PROX1, PRPF4, PSIP1, PYGO2, RAD21, RAD51, RAG2, RARA, RARG, RB1, RBBP5, RBCK1, RBL1, RBL2, RBPJ, RCOR1, RELA, REST, RFX1, RFX2, RFX5, RING1, RNF2, RUNX1, RUNX1T1, RUNX2, RUNX3, RXRA, RXRG, RYBP, SAP30, SCML2, SCRT1, SETD1A, SETDB1, SF1, SGF29, SIN3A, SIRT6, SIX5, SMAD1, SMAD3, SMAD4, SMAD5, SMARCA4, SMARCA5, SMARCB1, SMARCC1, SMARCE1, SMC1A, SMC3, SNAI2, SNAPC1, SND1, SOX13, SOX9, SP1, SP2, SP3, SP4, SP7, SPDEF, SPI1, SRC, SRCAP, SREBF1, SREBF2, SRF, SSRP1, STAG1, STAT1, STAT2, STAT3, STAT4, STAT5A, STAT5B, SUPT5H, SUZ12, TAF1, TAF3, TAF7, TAL1, TARDBP, TBL1X, TBL1XR1, TBP, TBX21, TBXT, TCF12, TCF21, TCF4, TCF7, TCF7L1, TCF7L2, TDRD3, TEAD1, TEAD2, TEAD4, TERF1, TERF2, TET2, TET3, TFAP2A, TFAP2C, TFAP4, TFDP1, THAP1, THAP11, TLX1, TOP1, TP53, TP63, TP73, TRIM22, TRIM24, TRIM25, TRIM28, TRRAP, TSHZ1, TTF1, TTF2, UBTF, USF1, USF2, USP49, VDR, VEZF1, WDR5, WRNIP1, XBP1, XRN2, YBX3, YY1, ZBTB1, ZBTB11, ZBTB14, ZBTB17, ZBTB26, ZBTB33, ZBTB40, ZBTB42, ZBTB48, ZBTB49, ZBTB6, ZBTB7A, ZBTB7B, ZC3H8, ZEB1, ZEB2, ZFP37, ZFP42, ZFP64, ZFP69B, ZFX, ZKSCAN1, ZKSCAN8, ZMIZ1, ZMYM3, ZNF101, ZNF12, ZNF134, ZNF138, ZNF140, ZNF143, ZNF146, ZNF16, ZNF175, ZNF18, ZNF197, ZNF2, ZNF207, ZNF217, ZNF22, ZNF239, ZNF24, ZNF260, ZNF263, ZNF264, ZNF274, ZNF280A, ZNF280D, ZNF281, ZNF318, ZNF324, ZNF329, ZNF331, ZNF335, ZNF341, ZNF346, ZNF35, ZNF350, ZNF366, ZNF382, ZNF384, ZNF391, ZNF394, ZNF407, ZNF414, ZNF436, ZNF467, ZNF48, ZNF488, ZNF490, ZNF501, ZNF518A, ZNF528, ZNF547, ZNF554, ZNF558, ZNF563, ZNF574, ZNF580, ZNF584, ZNF589, ZNF592, ZNF600, ZNF610, ZNF639, ZNF641, ZNF654, ZNF680, ZNF687, ZNF692, ZNF697, ZNF707, ZNF71, ZNF711, ZNF740, ZNF750, ZNF76, ZNF766, ZNF768, ZNF770, ZNF792, ZNF8, ZNF800, ZNF83, ZNF84, ZNF92, ZSCAN16, ZSCAN20, ZSCAN22, ZSCAN29, ZSCAN5A, ZXDB, ZZZ3
Column: 41467_2021_26871_MOESM12_ESM.xlsx-Fig_S3f-Fig_S3f_Outlier_analysis_of_transcription_factors_associated_with_gene_fusions

Genes (17): CBL, CDC20, CDH1, COP1, CRBN, FBXL2, FBXO45, FBXW7, ITCH, KEAP1, KLHL17, KLHL2, KLHL3, MDM2, SKP2, SPOP, VHL
Column: 41467_2021_26871_MOESM9_ESM.xlsx-Sheet1-E3_ligase
Caption: known degron motifs from eukaryotic linear motifs (ELM) database and other literatures25 (Supplementary Data **7**)  Dataset 7

Genes (598): ADNP, AEBP2, AFF1, AFF4, AR, ARID3A, ARNT, ARNT2, ARRB1, ASCL1, ASCL2, ASH2L, ATF1, ATF2, ATF3, ATF7IP, ATOH1, BACH1, BACH2, BAHD1, BARX1, BARX2, BATF, BCAT1, BCL11A, BCL11B, BCL3, BCL6, BCLAF1, BCOR, BDP1, BHLHE40, BMAL1, BRCA1, BRD1, BRD2, BRD3, BRD4, CASP8AP2, CAVIN1, CBFB, CBX2, CBX3, CBX5, CBX6, CBX8, CCNT2, CDK12, CDK2, CDK6, CDK7, CDK8, CDK9, CDX2, CEBPB, CEBPD, CEBPG, CEBPZ, CHAMP1, CHD1, CHD2, CHD5, CHD7, CHD8, CHRM2, CIITA, CLOCK, COPS2, CREB1, CREB3, CREBBP, CREM, CSDE1, CTBP1, CTBP2, CTCF, CTCFL, CTNNB1, CUX1, DAXX, DCP1A, DDX20, DDX21, DDX5, DEK, DIDO1, DLX1, DMC1, DNMT1, DNMT3B, DPF2, DPPA2, DROSHA, DYRK1A, E2F1, E2F2, E2F3, E2F4, E2F5, E2F7, E2F8, EBF1, EED, EGR1, EGR2, EGR3, EHF, EHMT2, ELF1, ELF2, ELF5, ELK1, ELK3, ELK4, ELL2, EMSY, EMX1, EOMES, EP300, EPAS1, EPO, ERCC2, ERCC3, ERCC6, ESR1, ESRRA, ETS1, ETS2, ETV1, ETV4, ETV5, ETV7, EZH1, EZH2, FLI1, FOS, FOSL1, FOSL2, FOXA1, FOXA2, FOXD2, FOXG1, FOXH1, FOXK1, FOXK2, FOXM1, FOXO1, FOXO3, FOXP1, FOXP2, FOXP3, GABPA, GATA1, GATA2, GATA3, GATA4, GATA6, GATAD1, GATAD2B, GFI1B, GLI2, GLIS1, GLIS2, GLYR1, GMEB1, GMEB2, GREB1, GRHL1, GRHL2, GRHL3, GTF2B, GTF2E2, GTF2F1, GTF2I, GTF3C2, H2AX, H2AZ1, HCFC1, HDAC1, HDAC2, HDAC3, HDAC6, HDAC8, HDGF, HES1, HES2, HEY1, HHEX, HIC1, HINFP, HIRA, HLF, HLTF, HMBOX1, HMGN3, HNF1A, HNF4A, HNF4G, HNRNPLL, HOXA1, HOXA2, HOXB13, HSF1, ID3, IKZF1, ILK, ING2, ING5, INSM2, INTS3, IRF1, IRF2, IRF3, IRF4, IRF5, JARID2, JMJD1C, JMJD6, JUN, JUNB, JUND, KAT2B, KAT5, KAT8, KDM1A, KDM2B, KDM3A, KDM4A, KDM4B, KDM4C, KDM5A, KDM5B, KDM5C, KDM6B, KLF1, KLF11, KLF12, KLF13, KLF15, KLF16, KLF17, KLF3, KLF4, KLF5, KLF8, KLF9, KMT2A, KMT2B, L3MBTL2, LARP7, LEF1, LEO1, LHX2, LIN9, LMNA, LMNB1, LMO2, LMTK3, LYL1, MAF, MAFB, MAFF, MAFG, MAFK, MAX, MAZ, MBD1, MBD2, MBD3, MBD4, MCM3, MCM7, MECOM, MECP2, MED1, MED12, MEF2A, MEF2C, MEF2D, MEIS1, MIER1, MITF, MLLT1, MNT, MRE11, MTA2, MTA3, MXD3, MXI1, MYB, MYBL2, MYC, MYH11, MYNN, MYOD1, NBN, NCAPG, NCAPG2, NCOA1, NCOR1, NCOR2, NELFA, NELFE, NFAT5, NFATC1, NFE2, NFE2L1, NFE2L2, NFIC, NFRKB, NFYA, NFYB, NFYC, NIPBL, NKRF, NKX3-1, NONO, NOTCH1, NPAT, NR2C2, NR2F1, NR2F2, NR2F6, NR3C1, NR4A1, NR5A2, NRF1, OSR2, OTX2, PAF1, PATZ1, PAX5, PAX6, PBX1, PBX2, PBX3, PCGF1, PCGF2, PDX1, PGR, PHF6, PHF8, PKNOX1, PML, POLR2B, POLR3A, POLR3D, POU2F2, PPARD, PPARG, PPARGC1A, PRAME, PRDM1, PRDM10, PRDM11, PRDM12, PRDM14, PRDM6, PROX1, PRPF4, PSIP1, PYGO2, RAD21, RAD51, RAG2, RARA, RARG, RB1, RBBP5, RBCK1, RBL1, RBL2, RBPJ, RCOR1, RELA, RFX1, RFX2, RFX5, RING1, RNF2, RUNX1, RUNX1T1, RUNX2, RUNX3, RXRA, RXRG, RYBP, SAP30, SCRT1, SETD1A, SETDB1, SF1, SGF29, SIN3A, SIRT6, SIX5, SMAD1, SMAD3, SMAD4, SMAD5, SMARCA4, SMARCA5, SMARCB1, SMARCC1, SMARCE1, SMC1A, SMC3, SNAI2, SNAPC1, SND1, SOX13, SOX9, SP1, SP2, SP3, SP4, SP7, SPDEF, SPI1, SRC, SRCAP, SREBF1, SRF, SSRP1, STAG1, STAT1, STAT3, STAT4, STAT5A, STAT5B, SUPT5H, SUZ12, TAF1, TAF3, TAF7, TAL1, TARDBP, TBL1X, TBL1XR1, TBP, TBX21, TBXT, TCF12, TCF21, TCF4, TCF7, TCF7L1, TCF7L2, TDRD3, TEAD1, TEAD2, TEAD4, TERF1, TERF2, TET2, TET3, TFAP2A, TFAP2C, TFAP4, TFDP1, THAP1, THAP11, TLX1, TOP1, TP53, TP63, TP73, TRIM22, TRIM24, TRIM25, TRIM28, TRRAP, TSHZ1, TTF1, TTF2, UBTF, USF1, USF2, USP49, VDR, VEZF1, WDR5, WRNIP1, XRN2, YBX3, YY1, ZBTB1, ZBTB11, ZBTB14, ZBTB17, ZBTB26, ZBTB33, ZBTB40, ZBTB42, ZBTB48, ZBTB49, ZBTB6, ZBTB7A, ZBTB7B, ZC3H8, ZEB1, ZEB2, ZFP37, ZFP42, ZFP64, ZFP69B, ZFX, ZKSCAN1, ZKSCAN8, ZMIZ1, ZMYM3, ZNF101, ZNF12, ZNF134, ZNF138, ZNF140, ZNF143, ZNF146, ZNF16, ZNF175, ZNF18, ZNF197, ZNF2, ZNF207, ZNF217, ZNF22, ZNF239, ZNF24, ZNF260, ZNF263, ZNF264, ZNF280A, ZNF280D, ZNF281, ZNF318, ZNF324, ZNF329, ZNF331, ZNF335, ZNF341, ZNF346, ZNF35, ZNF350, ZNF366, ZNF382, ZNF384, ZNF391, ZNF394, ZNF407, ZNF414, ZNF436, ZNF467, ZNF48, ZNF488, ZNF490, ZNF501, ZNF518A, ZNF528, ZNF547, ZNF554, ZNF558, ZNF563, ZNF574, ZNF580, ZNF584, ZNF589, ZNF592, ZNF600, ZNF610, ZNF639, ZNF641, ZNF654, ZNF680, ZNF687, ZNF692, ZNF697, ZNF707, ZNF71, ZNF711, ZNF740, ZNF750, ZNF76, ZNF766, ZNF768, ZNF770, ZNF792, ZNF8, ZNF800, ZNF83, ZNF84, ZNF92, ZSCAN16, ZSCAN20, ZSCAN22, ZSCAN29, ZSCAN5A, ZXDB, ZZZ3
Column: 41467_2021_26871_MOESM7_ESM.xlsx-Table_S6-tf
Caption: (RPPA) across the TCGA (Supplementary Data 4). Consistent with our finding of degron loss, **5**  Dataset 5

Paper: PMC8602260
